Paper: PMC9635863
Source: Rummagene, which extracts columns of genes from supplementary tables. Genes are given as human symbols even where the study used another organism, and not in the table's order.

Column: ijo-61-6-05448.nxml--Identified_proteins
Caption: The identified proteins in MS analysis that exhibited a high %mol/score are listed in **Table I**  Mass spectrometric analysis of XC246 antigenBand-2EEF2AARSBRD2GANABCOPB1LONP1UBA1HSPA4SND1NPEPPSCSE1LMYO1CCOPG1MCM4HK1
Genes (15): LONP1, MCM4, EEF2, HK1, CSE1L, BRD2, AARS1, HSPA4, COPB1, GANAB, NPEPPS, MYO1C, COPG1, SND1, UBA1
